Paper: PMC3625555
Source: Rummagene, which extracts columns of genes from supplementary tables. Genes are given as human symbols even where the study used another organism, and not in the table's order.

Column: 548498.f5.xlsx-Sheet1-Unnamed_4
Caption: Click here for additional data file
Genes (9): OPRD1, HSP90AA1, STAT3, OPRM1, ADRB1, NR3C1, TUBB, ADRA1B, ADRB2

Column: 548498.f1.xlsx-Sheet1-Unnamed_5
Caption: Table S1: describes the detailed information on known drugs and therapeutic targets for the treatment of rheumatoid arthritis. It includes drug name, drug accession number, drug group, target name, target UniprotID and target gene symbol.Table S2: describes the detailed information on eight existing protein-protein interaction databases including source name, website and release number/last updated date.Table S3: describes the detailed information on the similar drugs of compositive compounds of each ingredient in Wu Tou Tang and the predicted effector molecules of Wu Tou Tang.Table S4: describes the detailed information on the FDA-approved drugs for the treatment of rheumatoid arthritis and their known targets.Table S5: describes the detailed information on the major candidate effector molecules and their corresponding compounds in Wu Tou Tang including drug compounds, drug target UniprotID, drug target UniprotACC and drug target gene symbol.Table S6: describes the detailed information on the positive docking results for compound-potential target interactions including drug compound, drug target UniprotID, drug target UniprotACC, drug target gene symbol, drug target PDB ID and Ehits score  Click here for additional data file
Genes (47): VDR, PTGS1, FCGR3B, PTGS2, IL1R1, TLR9, ALOX5, HARS1, FCGR2B, LTA, TNF, PLA2G1B, DHODH, NFKB2, PTGIS, SLC7A11, KCNQ3, DHFR, C1QA, IL1B, TLR7, ACAT1, CHRNA3, HDC, C1QC, TNFRSF1B, SLC38A3, CHUK, RXRA, C1QB, PDPK1, FCGR3A, CD86, CD80, FCGR2A, HAL, C1S, AHR, IKBKB, GSTA2, FCGR1A, CLCNKA, PRDX5, IFNG, SCN4A, ASIC1, KCNQ2

Column: 548498.f6.xlsx-Sheet1-Unnamed_4
Caption: Click here for additional data file
Genes (7): NR3C1, STAT3, ADRB2, OPRD1, OPRM1, ADRB1, HSP90AA1
